Gene lists read by software from the paper's tables and supplementary files (Rummagene). Names were converted to human gene symbols, whatever the organism studied; row order is not kept.

Genes (6): SCN10A, ISL1, TRPV1, TAC1, SCN9A, GAPDH
Column: fcae095_Supplementary_Data.docx-1-Marker_Target

Paper: PMC11024803
